Gene lists read by software from the paper's tables and supplementary files (Rummagene). Names were converted to human gene symbols, whatever the organism studied; row order is not kept.

Genes (5): C6orf47, F10, F5, F8, F9
Column: 40658_2024_Article_695.nxml-Table_10-Participants

Paper: PMC11564452
